Paper: PMC11492998
Source: Rummagene, which extracts columns of genes from supplementary tables. Genes are given as human symbols even where the study used another organism, and not in the table's order.

Column: jcav15p5986s1.xlsx-S2-Unnamed_1
Genes (51): AADAC, ACACB, ALDH1A2, ALDH5A1, ATP1A2, ATP1A3, CACNA1C, CACNB1, CLCC1, CMBL, CP, CPS1, CYB5R2, CYBRD1, CYP2E1, D2HGDH, DPYSL4, DUOX1, ENOSF1, FAAH2, FUT8, GALK2, GALNT6, GCH1, GGPS1, HGSNAT, HS3ST3A1, HS3ST3B1, HS3ST6, KCNS1, MAN1A2, MBOAT1, MVK, PGM2L1, PGM3, PKD1, PLCG1, PTGIS, PYGB, SCN1B, SLC22A3, SLC2A11, SLC7A11, SLC9D1, SORD, SULT2B1, THEM5, TPMT, TRPV4, UGT8, UST
